Paper: PMC10036929
Source: Rummagene, which extracts columns of genes from supplementary tables. Genes are given as human symbols even where the study used another organism, and not in the table's order.

Column: main.nxml--Ependymoma
Caption: achieve significant clinical effect, these varied approaches remain in development and are summarized in **Table 1**  Current molecularly-targeted strategies in development for ependymomaZFTA Fusion VariantsYAP1 Fusion VariantsEZHIPMYCNACVR1
Genes (5): ACVR1, EZHIP, MYCN, YAP1, ZFTA
